Gene lists read by software from the paper's tables and supplementary files (Rummagene). Names were converted to human gene symbols, whatever the organism studied; row order is not kept.

Genes (31): AP1M2 ASS1 BAIAP2 BCL6 CORO1A CRTAM CSHL1 CTSS EDEM1 EGFR EPAS1 EPHA1 F3 GRP GSTA1 LRRK2 MCOLN3 MPO MYBPC3 MYCN MYH2 NLRP3 NOS1 NRG2 PMAIP1 PRKCB RNASE1 RYR2 SGSM2 SRD5A2 TRAPPC1
Column: thnov11p5010s6.xlsx-Fig1_D_Human_SSCs_ATG_DEGs-gene
Caption: Supplementary table 3  Click here for additional data file

Genes (323): ABHD5 ABL2 ACKR5 ACLY ACSL1 ACSS2 ADRM1 AGT ALK ALOX15 ANXA5 ANXA7 AP1AR AP1M1 AP1S2 APLP2 ARCN1 ARF6 ARHGAP26 ASAH1 ATF5 ATG14 ATG16L1 ATG4B ATG4D ATG5 ATIC ATP6AP2 ATP6V0A1 ATXN3 AURKA BAD BAG1 BAIAP2 BCLAF1 BMPR1B BMPR2 BNIP1 BNIP3 BRCA1 BRD4 BTG3 C1QBP CAMK4 CAPN11 CAPN2 CAPNS1 CASP2 CASP3 CAST CATSPER4 CD36 CD38 CD46 CD47 CDCP1 CDK1 CDKN1B CDKN2A CDKN2D CEP55 CFLAR CHEK1 CISD2 COPB2 CREBBP CST3 CTNNB1 CTSB CTSD CTSL CTSV CUL5 DAP DDB1 DDIT3 DICER1 DNMT1 DRAM1 DYNLL2 E2F4 ECPAS EEF2K EI24 EIF4E EIF4EBP1 EIF4EBP2 EIF4G1 ENDOG ENTPD4 ERFE EXOC2 EXOC6 FBXO32 FLT1 FNBP1L FOS FOXO1 FUNDC1 GABARAPL1 GABBR2 GABPB1 GAPDH GLUL GOLGA2 GOLM1 GPR18 GRB2 GRID2 GRN GRP GTF2IRD2B HACE1 HARBI1 HDAC1 HDAC2 HDAC4 HDAC5 HDAC6 HERPUD1 HIF1A HK2 HMGB1 HSP90AB1 HSP90B1 HSPA1A HSPA2 HSPA5 HSPA8 HSPA9 HSPB1 HSPD1 IAPP ICMT IDH1 IFI16 IFNAR1 IGF1R IL23A ING1 IRF1 ITCH ITGA6 ITGB1 KDELR1 KIF5C KRT18 KRT8 LAMTOR1 LAMTOR5 LAPTM4B LCLAT1 LETM1 LRBA LRPPRC MACF1 MAP1LC3A MAP1S MAP2K2 MAP2K7 MAP3K7 MAPK1 MAPK10 MAPK3 MAPT MCL1 MCUR1 MDK MFN1 MGRN1 MTMR14 MTMR9 MYH11 MYL6 NAE1 NAMPT NASP NBR1 NCKAP1 NCOA3 NEU3 NFKB1 NFKBIB NLRP4 NOS3 NRBF2 NRG1 NRG3 NTRK3 OCRL OPA1 PAFAH1B2 PAK1 PARP1 PCDH17 PDCD4 PDE4A PDK1 PEBP1 PEG3 PELP1 PEX5 PFN1 PGAM5 PGR PGRMC1 PIK3C3 PIK3CG PIP4K2C PKM PLIN2 PLK1 PLK2 PPARGC1A PPIA PPP2R1A PPP2R2B PPP2R2C PPP2R2D PPP2R5A PRCP PRKAB1 PRKCD PRKCI PRKCSH PRKD1 PRKDC PRNP PROM1 PROX1 PRPF8 PSAP PSME3 PTCH1 PTPA PTPN11 PTPN2 PTPN22 PTPN6 RAB7A RAC1 RACK1 RAD23B RAF1 RBX1 RHEB RHOA RICTOR ROCK1 ROCK2 RPS19 RRM2 S100A8 SCD SCOC SEC23A SERPINH1 SESN1 SGK1 SGPL1 SGSM2 SIRT1 SIRT2 SLC16A7 SLC1A5 SLC3A2 SLC9A1 SMAD1 SMAD4 SMAD5 SMARCA1 SMPD1 SMYD2 SNCAIP SNRPE SOD1 SOD2 SOS1 SOX2 SPARC SPTLC2 SQSTM1 SRD5A2 ST8SIA1 STAT5B STK3 STX12 STX8 TBK1 TCHP TIGAR TLR3 TNFAIP3 TOM1 TOP1 TP53INP1 TP53INP2 TRAPPC6A TRAPPC9 TRIM17 TRPM8 TSC2 TUSC1 TXN TXNDC17 TXNIP UBA1 UBE2A UBE2N UCHL1 USP33 UTRN VAMP2 VBP1 VMA21 VMP1 WDR45B WRN XBP1 XPO1 YWHAZ ZFYVE1 ZSWIM2
Column: thnov11p5010s13.xlsx-Fig_3A_Human_ATG_DEGs-gene
Caption: Supplementary table 10  Click here for additional data file

Genes (235): ABL1 ACSS2 AKT1 AKT2 APLP2 AR ATF6 ATG101 ATG12 ATG13 ATG14 ATG16L1 ATG4B ATG5 ATG9A ATM ATP13A2 ATP6AP2 ATXN7 BAD BAG6 BCL2 BCL2L1 BCL2L11 BID BIRC2 BIRC5 BIRC6 BMF BNIP3 BNIP3L BRAF BRCA1 BTRC CALCOCO2 CAPN1 CAPN2 CASP2 CASP3 CASP6 CASP7 CASP9 CAST CAT CCNB1 CCND1 CCNE1 CD44 CDC42 CDK1 CDK2 CDK5 CDKN1B CDKN2A CEBPB CFLAR CHEK1 CHMP2B CLU CSNK1A1 CTSB CTSD CTSV DAPK1 DDB1 DNM1L DNM2 DNMT1 E2F1 E2F4 E4F1 EGR1 EIF2AK1 EIF2AK2 EIF2AK3 EIF2S1 EIF4G2 EP300 EPAS1 FADD FAS FKBP1B FKBP5 FOXK1 FOXK2 FOXO1 FOXO3 FRS2 FXN FYN GABARAP GABARAPL1 GABARAPL2 GADD45A GATA1 GBA1 GJA1 GNAI3 GRB2 GSK3B HDAC1 HDAC2 HDAC4 HDAC6 HIF1A HRAS HSP90AA1 HSP90AB1 HSPA2 HSPA5 HSPB1 HSPD1 IGF1R IGFBP3 IKBKG IL1A ING1 IRS2 ITGB1 JUN KRAS LAMP2 LGALS8 MAP1LC3A MAP1LC3B MAP1S MAP2K7 MAP3K5 MAP3K7 MAPK1 MAPK10 MAPK14 MAPK3 MAPK7 MAPK8IP1 MAPK9 MAPT MCL1 MDM2 MDM4 MTMR14 NBR1 NFKB1 OPA1 OPTN PARK7 PCSK9 PDCD4 PEX14 PGAM5 PIK3C3 PIK3CA PIK3CB PIK3CD PIK3R1 PIK3R4 PLEKHM1 PLK1 PMAIP1 PPARD PPARG PPARGC1A PPIA PPIF PRKAA1 PRKAR1A PRKD1 PRKDC PSAP PSEN1 PSEN2 PTEN PTK2 PTK2B PTPN1 PTPN11 PTPN6 RAB7A RAC1 RAF1 RALB RBX1 RCAN1 RELA RHEB RHOA RIPK2 ROCK1 RPS19 RPS6KA3 RPS6KB1 SEC23A SERPINH1 SGK1 SHC1 SIRT1 SKP2 SLC25A4 SLC7A5 SMAD3 SNCA SOAT1 SOD1 SOX2 SQSTM1 SREBF2 STAT3 STAT5A STAT5B STK11 STK3 STK4 TAB2 TBK1 TIA1 TLR3 TOP1MT TP53BP2 TP63 TRAF6 TSC1 TSG101 TUFM TXN TXNIP UBE2A UBR4 UCHL1 ULK1 UVRAG VCP VHL VPS18 XBP1 XIAP
Column: thnov11p5010s9.xlsx-human_PPI_network_hub_genes-gene
Caption: Supplementary table 6  Click here for additional data file

Genes (37): AARS1 ACTN1 CBL CDKN1C CLK1 COPS8 COQ6 CPT1A ELAVL4 FBXO6 FBXW7 FNIP1 FTMT JUND LPCAT2 LPIN1 MAP3K4 MTM1 PAH PCYT2 PLA2G6 PLCL1 PMP22 PREX2 RAB6A RNF2 SESN3 SLC5A2 SLC9A5 SNAPIN TARDBP TIMD4 TIPE1 TRIM55 WASL WNK3 XPA
Column: thnov11p5010s10.xlsx-Fig_1H_Homology_ATG_hDEGs-gene
Caption: Supplementary table 7  Click here for additional data file

Genes (494): ABHD5 ABL1 ACSS2 ADIPOQ AGER AKT1 AKT2 AKT3 ALDH2 ALOX15 ALS2 AMBRA1 ANXA1 APLN APLP2 AR ARG2 ASL ATF3 ATF4 ATF5 ATF6 ATG10 ATG101 ATG12 ATG13 ATG14 ATG16L1 ATG16L2 ATG2A ATG2B ATG3 ATG4A ATG4B ATG4C ATG4D ATG5 ATG7 ATG9A ATG9B ATM ATP13A2 ATP6AP2 ATXN7 BAD BAG1 BAG3 BAG6 BAK1 BBC3 BCAR1 BCL2 BCL2L1 BCL2L11 BCL2L2 BDNF BECN1 BID BIRC2 BIRC3 BIRC5 BIRC6 BLOC1S1 BMF BMP2 BMP4 BNIP3 BNIP3L BRAF BRCA1 BRD4 BTRC CALCOCO2 CAMK1 CAMKK2 CAPN1 CAPN10 CAPN2 CAPNS1 CASP1 CASP2 CASP3 CASP4 CASP6 CASP7 CASP8 CASP9 CAST CAT CAV1 CCN2 CCNB1 CCND1 CCNE1 CD38 CD40 CD44 CD47 CDC42 CDK1 CDK2 CDK5 CDKN1A CDKN1B CDKN2A CDKN2D CEBPB CFLAR CFTR CHEK1 CHMP2B CHMP4B CISD2 CLIC4 CLN3 CLU CNR1 CSNK1A1 CST3 CTNNBIP1 CTSB CTSD CTSS CTSV CXCR4 CYB5A CYBB CYP2E1 DACT1 DAPK1 DAPK2 DAPK3 DDB1 DDIT3 DDIT4 DENND3 DNAAF10 DNASE2 DNM1L DNM2 DNMT1 DRAM1 DUSP2 DUSP4 E2F1 E2F3 E2F4 E4F1 EDEM1 EDN1 EGF EGR1 EHMT2 EI24 EIF2AK1 EIF2AK2 EIF2AK3 EIF2AK4 EIF2S1 EIF4G2 EP300 EPAS1 EPG5 EPM2A ERBB2 ERN1 F2RL1 FADD FAS FBXO32 FIS1 FKBP1B FKBP5 FLT1 FOXK1 FOXK2 FOXO1 FOXO3 FRS2 FUNDC1 FXN FYN GABARAP GABARAPL1 GABARAPL2 GADD45A GADD45B GATA1 GATA4 GBA1 GFAP GHRL GJA1 GLI2 GNAI3 GOLGA2 GOPC GPR37 GRB2 GRID2 GSK3A GSK3B HACE1 HAP1 HARBI1 HDAC1 HDAC2 HDAC4 HDAC6 HIF1A HMOX1 HOXA9 HRAS HRK HSF1 HSP90AA1 HSP90AB1 HSPA2 HSPA5 HSPB1 HSPD1 HTRA2 IFNAR1 IFNGR1 IGF1 IGF1R IGFBP3 IKBKB IKBKE IKBKG IL1A IL1B ILK ING1 IRF1 IRS1 IRS2 ITGB1 ITPR1 ITPR3 JAK3 JUN JUNB KAT5 KEAP1 KHDRBS1 KRAS KRT8 LAMP2 LCLAT1 LCN2 LEPR LGALS8 LRRK2 MAP1LC3A MAP1LC3B MAP1S MAP2K7 MAP3K5 MAP3K7 MAPK1 MAPK10 MAPK14 MAPK3 MAPK7 MAPK8 MAPK8IP1 MAPK9 MAPT MBOAT4 MCL1 MDM2 MDM4 MFN1 MFN2 MMP2 MPO MSTN MTMR14 MTOR MYC MYCN MYD88 MYH6 NBR1 NCOA4 NFE2L2 NFKB1 NHLRC1 NLRC4 NLRX1 NOD1 NOS1 NOX4 NPC1 NR1D1 NR1H2 NR4A1 NRBF2 NTN1 NTRK3 NUPR1 OPA1 OPTN P2RX7 PARK7 PAWR PCSK9 PDCD4 PDE5A PDGFRA PEG3 PER1 PEX14 PGAM5 PIK3C3 PIK3CA PIK3CB PIK3CD PIK3CG PIK3R1 PIK3R4 PIKFYVE PIM2 PINK1 PKNOX1 PLAGL1 PLEKHF1 PLEKHM1 PLK1 PMAIP1 POLDIP2 PPARD PPARG PPARGC1A PPIA PPIF PPM1D PPP1R15A PRKAA1 PRKAA2 PRKAR1A PRKCA PRKCB PRKCQ PRKD1 PRKDC PRNP PSAP PSEN1 PSEN2 PSME3 PTEN PTK2 PTK2B PTPN1 PTPN11 PTPN22 PTPN6 RAB11A RAB12 RAB17 RAB24 RAB32 RAB7A RAC1 RAF1 RALB RAPGEF3 RASD1 RB1 RB1CC1 RBX1 RCAN1 RELA RGS19 RHEB RHOA RIPK1 RIPK2 RIPK3 ROCK1 RPS19 RPS6KA3 RPS6KB1 RRAGA RTN3 RYR2 SEC23A SERPINH1 SESN2 SFTPD SGK1 SH3BP4 SH3GLB1 SHC1 SIRT1 SIRT2 SIRT3 SKP2 SLC25A4 SLC7A5 SLC9A1 SMAD3 SMARCA4 SMPD1 SNCA SOAT1 SOD1 SOD2 SOX2 SPARC SPHK2 SPP1 SQSTM1 SRC SREBF2 STAT3 STAT5A STAT5B STING1 STK11 STK3 STK4 STUB1 TAB2 TBC1D15 TBC1D17 TBC1D7 TBK1 TCIRG1 TFEB TGFB1 TGM2 TIA1 TICAM1 TIGAR TIMP1 TIMP3 TLR2 TLR3 TLR4 TLR9 TMBIM6 TNF TNFRSF1A TNFRSF1B TNFSF10 TNFSF14 TNFSF15 TNIP1 TOP1MT TP53 TP53BP2 TP53INP1 TP53INP2 TP63 TPCN2 TRAF6 TRIB3 TRPM3 TRPV1 TSC1 TSG101 TUFM TXN TXNIP UBE2A UBR4 UCHL1 UCP2 ULK1 ULK2 UVRAG VAC14 VCP VEGFA VHL VMP1 VPS18 VPS33A WDFY3 WIPI1 WIPI2 WNT3A WNT5A WWOX XAF1 XBP1 XIAP ZBTB24 ZFYVE1 ZKSCAN3 ZSWIM2
Column: thnov11p5010s8.xlsx-human_genes_in_WGCNA_modules-gene
Caption: Supplementary table 5  Click here for additional data file

Genes (1408): ABCC1 ABHD5 ABL1 ABL2 ACBD5 ACHE ACKR5 ACLY ACP2 ACSL1 ACSS2 ACVR1C ADCY6 ADIPOQ ADRB2 ADRM1 AEN AGER AGFG1 AGT AGTR1 AGTR2 AKR1C3 AKT1 AKT1S1 AKT2 AKT3 ALB ALDH2 ALK ALOX15 ALPI ALPL ALS2 AMBRA1 AMFR AMH ANGPTL8 ANTXR2 ANXA1 ANXA5 ANXA7 AP1AR AP1B1 AP1G1 AP1G2 AP1M1 AP1M2 AP1S1 AP1S2 AP1S3 AP2A1 AP2A2 AP2B1 AP2M1 AP2S1 APAF1 APLN APLP2 APOL1 APOL6 APP AR ARCN1 ARF6 ARG1 ARG2 ARHGAP26 ARL2 ARNT ARSA ARSB ASAH1 ASL ASS1 ATAD3A ATF3 ATF4 ATF5 ATF6 ATG10 ATG101 ATG12 ATG13 ATG14 ATG16L1 ATG16L2 ATG2A ATG2B ATG3 ATG4A ATG4B ATG4C ATG4D ATG5 ATG7 ATG9A ATG9B ATIC ATM ATP13A2 ATP5IF1 ATP6AP2 ATP6V0A1 ATP6V0C ATR ATRAID ATXN3 ATXN7 AURKA BAD BAG1 BAG3 BAG6 BAIAP2 BAK1 BAX BBC3 BCAR1 BCKDHA BCL2 BCL2A1 BCL2L1 BCL2L10 BCL2L11 BCL2L2 BCL6 BCLAF1 BCR BDNF BECN1 BECN2 BID BIK BIRC2 BIRC3 BIRC5 BIRC6 BIRC7 BLOC1S1 BMF BMP2 BMP4 BMP7 BMPR1B BMPR2 BNIP1 BNIP3 BNIP3L BOK BPIFB3 BRAF BRCA1 BRD4 BSCL2 BSG BST2 BTG3 BTRC C19orf12 C1QBP C9orf72 CA8 CACNA1H CALCOCO2 CAMK1 CAMK4 CAMKK1 CAMKK2 CAMP CANX CAPN1 CAPN10 CAPN11 CAPN12 CAPN13 CAPN14 CAPN2 CAPN3 CAPN5 CAPN6 CAPN7 CAPN8 CAPN9 CAPNS1 CAPNS2 CASP1 CASP10 CASP2 CASP3 CASP4 CASP6 CASP7 CASP8 CASP9 CAST CAT CATSPER4 CAV1 CBFB CBLB CBX4 CCDC88A CCL2 CCN2 CCNB1 CCND1 CCND3 CCNE1 CCR2 CD14 CD36 CD38 CD4 CD40 CD40LG CD44 CD46 CD47 CD74 CD82 CDC37 CDC42 CDCP1 CDK1 CDK11B CDK2 CDK5 CDKN1A CDKN1B CDKN2A CDKN2D CEBPA CEBPB CEP55 CERKL CERS6 CERT1 CFLAR CFTR CGAS CHDH CHEK1 CHMP2A CHMP2B CHMP3 CHMP4A CHMP4B CHMP4C CHMP6 CHRND CHUK CIP2A CISD1 CISD2 CLCN3 CLEC11A CLEC12A CLEC16A CLIC4 CLN3 CLTA CLTB CLTC CLU CMKLR1 CNR1 COMMD3-BMI1 COPA COPB1 COPB2 COPG1 COPZ1 COQ10A CORO1A COX5A CREBBP CREBZF CRTAM CRTC1 CSF1 CSF2 CSHL1 CSNK1A1 CSNK1D CSNK2A1 CSNK2A2 CSNK2B CST3 CST9 CTNNB1 CTNNBIP1 CTSB CTSD CTSL CTSS CTSV CUL5 CX3CL1 CXCL12 CXCL8 CXCR3 CXCR4 CYB561D2 CYB5A CYBB CYP27B1 CYP2E1 CYSLTR1 DACT1 DAO DAP DAP3 DAPK1 DAPK2 DAPK3 DCN DCTN1 DDB1 DDIT3 DDIT4 DEDD DENND3 DEPP1 DEPTOR DHRSX DICER1 DIRAS3 DLC1 DNAAF10 DNAJA3 DNAJB1 DNAJB9 DNASE2 DNM1 DNM1L DNM2 DNM3 DNMT1 DPYSL5 DRAM1 DRAM2 DRD2 DUOX2 DUSP1 DUSP2 DUSP4 DVL2 DYNLL1 DYNLL2 E2F1 E2F3 E2F4 E2F6 E4F1 ECPAS EDEM1 EDN1 EEF1A1 EEF2 EEF2K EFL1 EGF EGFR EGLN3 EGR1 EHMT2 EI24 EIF2AK1 EIF2AK2 EIF2AK3 EIF2AK4 EIF2B1 EIF2S1 EIF4E EIF4EBP1 EIF4EBP2 EIF4EBP3 EIF4G1 EIF4G2 ELAPOR1 EMC6 EMD ENDOG ENG ENTPD4 ENTPD5 EP300 EPAS1 EPG5 EPHA1 EPHA3 EPHB2 EPM2A EPO EPS8 ERAL1 ERBB2 ERBB4 ERBIN ERCC6 ERFE ERN1 ERN2 ERO1A ESR1 ESR2 EVA1A EXOC1 EXOC2 EXOC3 EXOC4 EXOC5 EXOC6 EXOC7 EXOC8 EZH2 F2 F2RL1 F3 F7 FADD FAS FBXL2 FBXL20 FBXO32 FBXO7 FCGR3B FEZ2 FGF2 FGF4 FGF7 FIS1 FKBP1A FKBP1B FKBP5 FKBP8 FLCN FLT1 FLT3 FLT3LG FN1 FNBP1L FNTA FOS FOXK1 FOXK2 FOXL2 FOXO1 FOXO3 FRS2 FSCN1 FUNDC1 FXN FYCO1 FYN GAA GAB1 GABARAP GABARAPL1 GABARAPL2 GABBR2 GABPA GABPB1 GADD45A GADD45B GADD45G GAL3ST1 GAPDH GATA1 GATA2 GATA4 GBA1 GCA GCG GFAP GFER GGPS1 GHRL GIPC1 GJA1 GJA4 GLI1 GLI2 GLIPR2 GLP1R GLUL GNAI3 GNAQ GNRH2 GOLGA2 GOLGA4 GOLM1 GOPC GPLD1 GPR18 GPR37 GPSM1 GRB2 GRID1 GRID2 GRK2 GRN GRP GSK3A GSK3B GSTA1 GSTA2 GSTM2 GTF2IRD2B HACE1 HAP1 HARBI1 HAT1 HDAC1 HDAC10 HDAC2 HDAC3 HDAC4 HDAC5 HDAC6 HDAC9 HERC1 HERPUD1 HGS HIF1A HIVEP2 HK2 HMGB1 HMGN5 HMOX1 HOXA9 HRAS HRK HSF1 HSP90AA1 HSP90AB1 HSP90B1 HSPA1A HSPA2 HSPA5 HSPA8 HSPA9 HSPB1 HSPB8 HSPD1 HSPG2 HTR2B HTRA2 HTT IAPP ICMT IDH1 IDH3A IDO1 IFI16 IFI6 IFITM3 IFNA1 IFNA2 IFNAR1 IFNB1 IFNG IFNGR1 IFNL1 IGF1 IGF1R IGF2 IGF2R IGFBP3 IGFBP4 IKBKB IKBKE IKBKG IL10 IL11 IL17A IL1A IL1B IL2 IL23A IL24 IL27 IL3 IL33 IL4 IL6 ILK ING1 ING2 ING3 ING4 ING5 INS INSR IRAK3 IRF1 IRF4 IRF6 IRGM IRS1 IRS2 IRS4 ISG15 ITCH ITGA3 ITGA5 ITGA6 ITGB1 ITGB3 ITGB4 ITPR1 ITPR2 ITPR3 JAK3 JUN JUNB KAT2B KAT5 KAT8 KDELR1 KDM4A KDR KEAP1 KHDRBS1 KIF25 KIF5B KIF5C KL KLHL24 KPNA7 KRAS KRT18 KRT8 LACRT LAMP1 LAMP2 LAMP3 LAMTOR1 LAMTOR5 LAPTM4B LARP1 LARS1 LCLAT1 LCN2 LDHD LEP LEPR LETM1 LGALS8 LIG3 LITAF LMX1B LRBA LRP1 LRPPRC LRRK2 LRSAM1 LYN LZTS1 MACC1 MACF1 MAF1 MAOB MAP1B MAP1LC3A MAP1LC3B MAP1LC3B2 MAP1LC3C MAP1S MAP2K1 MAP2K2 MAP2K4 MAP2K7 MAP3K1 MAP3K14 MAP3K15 MAP3K3 MAP3K5 MAP3K7 MAP4K3 MAPK1 MAPK10 MAPK11 MAPK14 MAPK15 MAPK3 MAPK7 MAPK8 MAPK8IP1 MAPK9 MAPKAP1 MAPKAPK5 MAPT MBOAT4 MBTPS2 MCL1 MCOLN1 MCOLN3 MCUR1 MDK MDM2 MDM4 MEFV MEGF10 MET MFN1 MFN2 MFSD8 MGRN1 MID2 MIF MIOX MITF MLST8 MMP10 MMP2 MORN2 MPO MSTN MT3 MTCL2 MTDH MTMR14 MTMR3 MTMR8 MTMR9 MTOR MUC1 MVB12A MYBPC3 MYC MYCN MYD88 MYH1 MYH11 MYH2 MYH6 MYL3 MYL6 MYO1C MYO1G MYOCD NAA10 NAA25 NACC1 NAE1 NAF1 NAMPT NAPA NASP NBR1 NCF1 NCKAP1 NCOA3 NCOA4 NCOR1 NCR3 NDRG1 NDRG2 NEU3 NFE2L2 NFKB1 NFKBIA NFKBIB NFKBID NFKBIE NFKBIZ NGF NGFR NHLRC1 NKRF NKX2-3 NLRC4 NLRP3 NLRP4 NLRP6 NLRX1 NOD1 NOD2 NOS1 NOS2 NOS3 NOX1 NOX4 NPC1 NPC1L1 NPEPPS NQO1 NR1D1 NR1H2 NR4A1 NRAS NRBF2 NRBP2 NRG1 NRG2 NRG3 NRG4 NRP2 NTN1 NTRK1 NTRK3 NUPR1 NUS1 OCRL ODC1 OGT OLFM4 OLR1 OPA1 OPRL1 OPTN OSCP1 OSTM1 OTUD7A P2RX7 P2RY13 P4HB PA2G4 PACRG PADI4 PAFAH1B2 PAK1 PARK7 PARP1 PAWR PCDH17 PCGF1 PCLAF PCNA PCSK9 PDCD4 PDCD5 PDE4A PDE5A PDGFRA PDK1 PDK2 PDK4 PDPK1 PEA15 PEBP1 PEG3 PELP1 PER1 PEX14 PEX3 PEX5 PFKFB3 PFN1 PGAM5 PGGT1B PGR PGRMC1 PHB1 PHF23 PHLDA1 PIAS4 PICALM PIK3C2A PIK3C2B PIK3C3 PIK3CA PIK3CB PIK3CD PIK3CG PIK3R1 PIK3R2 PIK3R4 PIKFYVE PIM2 PINK1 PIP4K2A PIP4K2B PIP4K2C PKD1 PKM PKNOX1 PLA2G2A PLA2G4A PLAC8 PLAGL1 PLCE1 PLCG1 PLCH2 PLD1 PLD2 PLEKHF1 PLEKHF2 PLEKHM1 PLG PLIN1 PLIN2 PLK1 PLK2 PLK3 PMAIP1 POLDIP2 POLG POU5F1 PPARD PPARG PPARGC1A PPFIA4 PPIA PPIF PPM1D PPP1R13L PPP1R15A PPP2CA PPP2CB PPP2R1A PPP2R1B PPP2R2B PPP2R2C PPP2R2D PPP2R3A PPP2R3B PPP2R3C PPP2R5A PPP2R5B PPP2R5C PPP2R5D PPP2R5E PRCP PRIMA1 PRKAA1 PRKAA2 PRKAB1 PRKACA PRKAR1A PRKCA PRKCB PRKCD PRKCG PRKCI PRKCQ PRKCSH PRKD1 PRKD3 PRKDC PRKN PRLR PRNP PRODH PROM1 PROX1 PRPF8 PRR5 PSAP PSD PSEN1 PSEN2 PSME3 PTCH1 PTCH2 PTEN PTGER2 PTGFR PTHLH PTK2 PTK2B PTK6 PTP4A3 PTPA PTPN1 PTPN11 PTPN2 PTPN22 PTPN6 PTPRC PURA PYCARD QSOX1 RAB11A RAB12 RAB17 RAB1A RAB23 RAB24 RAB25 RAB32 RAB33B RAB3GAP1 RAB3GAP2 RAB3IP RAB4A RAB5A RAB7A RAB9A RAC1 RAC3 RACK1 RAD23B RAD51 RAF1 RALA RALB RALGAPB RAP2B RAPGEF3 RASD1 RASD2 RASIP1 RB1 RB1CC1 RBL1 RBX1 RCAN1 RELA RFX1 RGS19 RHBDF1 RHEB RHO RHOA RHOT1 RICTOR RINT1 RIPK1 RIPK2 RIPK3 RNASE1 RNASEL RNF103-CHMP3 RNF152 RNF185 RNF5 RNF7 ROCK1 ROCK2 RPS19 RPS6KA2 RPS6KA3 RPS6KA6 RPS6KB1 RPS6KB2 RPTOR RRAGA RRAGB RRAGC RRAGD RRM2 RTN3 RUBCN RUNX1 RUNX3 RYR2 S100A7 S100A8 S100A9 S1PR1 S1PR3 S1PR5 SAG SAR1A SATB2 SCARB2 SCD SCFD1 SCOC SDHB SEC14L2 SEC22B SEC23A SERPINA1 SERPINE1 SERPINH1 SESN1 SESN2 SFPQ SFTPC SFTPD SGK1 SGK2 SGPL1 SGPP1 SGSM2 SH3BP4 SH3GLB1 SHC1 SHH SIDT2 SIGMAR1 SIK2 SIN3A SIN3B SIRT1 SIRT2 SIRT3 SIRT6 SKP2 SLC15A1 SLC16A3 SLC16A7 SLC1A5 SLC25A4 SLC25A6 SLC33A1 SLC37A4 SLC3A2 SLC6A14 SLC7A11 SLC7A5 SLC9A1 SMAD1 SMAD2 SMAD3 SMAD4 SMAD5 SMARCA1 SMARCA2 SMARCA4 SMG1 SMO SMPD1 SMYD2 SMYD3 SNAI1 SNAP29 SNCA SNCAIP SNF8 SNRPE SNX18 SOAT1 SOD1 SOD2 SORCS2 SORT1 SOS1 SOX1 SOX2 SPARC SPG11 SPHK1 SPHK2 SPNS1 SPP1 SPTLC1 SPTLC2 SPTSSA SQSTM1 SRC SRD5A2 SREBF2 ST13 ST8SIA1 STAM STAM2 STAT1 STAT3 STAT5A STAT5B STAT6 STBD1 STC2 STIM1 STING1 STK11 STK3 STK38 STK4 STUB1 STX12 STX17 STX5 STX7 STX8 SUMO1 SUPT20H SUPT5H SVIP SYNPO2 SYVN1 TAB2 TAB3 TACR2 TAS1R3 TAX1BP1 TBC1D10A TBC1D10B TBC1D10C TBC1D14 TBC1D15 TBC1D16 TBC1D17 TBC1D2 TBC1D25 TBC1D4 TBC1D5 TBC1D7 TBC1D7-LOC100130357 TBC1D9 TBC1D9B TBK1 TCF20 TCF4 TCHP TCIRG1 TECPR1 TECPR2 TELO2 TET2 TFDP3 TFE3 TFEB TGFB1 TGFB3 TGFBI TGFBR1 TGM2 THBS2 THPO TIA1 TICAM1 TICAM2 TIGAR TIMP1 TIMP3 TLK2 TLR1 TLR2 TLR3 TLR4 TLR5 TLR6 TLR7 TLR8 TLR9 TM9SF1 TMBIM6 TMED7-TICAM2 TMEM192 TMEM208 TMEM59 TMEM74 TNF TNFAIP3 TNFAIP8 TNFRSF10A TNFRSF10B TNFRSF10C TNFRSF10D TNFRSF1A TNFRSF1B TNFRSF25 TNFSF10 TNFSF12-TNFSF13 TNFSF14 TNFSF15 TNIP1 TNK2 TOM1 TOMM40 TOMM7 TOP1 TOP1MT TP53 TP53BP2 TP53INP1 TP53INP2 TP53RK TP63 TP73 TPCN1 TPCN2 TPP1 TPR TPT1 TRADD TRAF1 TRAF2 TRAF4 TRAF6 TRAPPC1 TRAPPC10 TRAPPC2 TRAPPC3 TRAPPC4 TRAPPC5 TRAPPC6A TRAPPC8 TRAPPC9 TRIB3 TRIM13 TRIM17 TRIM21 TRIM22 TRIM5 TRIM65 TRIM8 TRPA1 TRPC4 TRPM2 TRPM3 TRPM8 TRPV1 TSC1 TSC2 TSG101 TTI1 TTR TUFM TUSC1 TXN TXNDC17 TXNIP UBA1 UBA3 UBASH3B UBB UBC UBE2A UBE2B UBE2D2 UBE2D3 UBE2L3 UBE2N UBQLN1 UBQLN2 UBQLN4 UBR4 UCHL1 UCP1 UCP2 UCP3 UGCG UHRF1 ULK1 ULK2 ULK3 USP10 USP13 USP15 USP19 USP22 USP30 USP33 USP36 USP8 UTRN UVRAG VAC14 VAMP2 VAMP3 VAMP7 VAMP8 VBP1 VCP VCPIP1 VDAC1 VDAC2 VDAC3 VEGFA VEGFC VHL VMA21 VMP1 VPS13A VPS16 VPS18 VPS25 VPS28 VPS33A VPS35 VPS36 VPS37A VPS37B VPS37C VPS37D VPS39 VPS41 VPS4B VPS51 VTI1A VTI1B WAC WASHC1 WDFY3 WDR24 WDR45 WDR45B WDR6 WIPI1 WIPI2 WNT1 WNT3A WNT5A WRN WWOX XAF1 XBP1 XDH XIAP XPO1 YWHAQ YWHAZ YY1 ZBTB24 ZC3H12A ZFP36 ZFYVE1 ZFYVE26 ZGLP1 ZKSCAN3 ZSWIM2
Column: thnov11p5010s4.xlsx-1411_Human_ATG-Unnamed_1
Caption: Supplementary table 1  Click here for additional data file

Paper: PMC7978313
